Paper: PMC10762799
Source: Rummagene, which extracts columns of genes from supplementary tables. Genes are given as human symbols even where the study used another organism, and not in the table's order.

Column: fcimb-13-1287355.nxml--gene
Caption: HbBHbAHbGHbETAL1BrachGATA1KLF1GAPDHOCT4NANOGGYPAGYPCBSGTfR
Genes (9): BSG, GAPDH, GATA1, GYPA, GYPC, KLF1, NANOG, POU5F1, TAL1
